Paper: PMC8672621
Source: Rummagene, which extracts columns of genes from supplementary tables. Genes are given as human symbols even where the study used another organism, and not in the table's order.

Column: 13046_2021_2187_MOESM1_ESM.docx-0-Gene_Symbol
Caption: mM Na3VO4 in TBS pH 7.6 followed by incubation with the primary antibodies (Table **S1**)  Additional file 1: Fig. S1. BRCAness signature in SK-BR-3 cells. Fig. S2. Modulation of the WNT11 and ROR2 expression in MCF-7 cells. Fig. S3. Knockdown of WNT11 in MCF-7 pROR2 cells. Fig. S4. PIK3CA and RHOA are master regulators of ROR2 signaling. Table S1. Antibodies used for RPPA. Table S2. Antibodies used for western blots. Table S3. Primers used for quantitative real-time PCR. Table S4. Master regulator analysis of MCF-7 pcDNA siWNT11 versus pROR2 siCTL cells. Table S5. Master regulator analysis of MCF-7 pcDNA siWNT11 versus pROR2 siWNT11 cells
Genes (10): DAAM1 DNMBP GAPDH MAPK8 PRRT2 RHOA ROCK1 ROCK2 ROR2 WNT11

Column: 13046_2021_2187_MOESM1_ESM.docx-2-Gene_Symbol
Genes (85): AKT1 AKT2 AMER1 BAX BRCA1 CAMK2A CAMK2B CAMK2D CAMK2G CASP1 CASP10 CASP2 CASP6 CASP7 CDC42 CDK1 CEBPA CHUK CREBBP CUX1 DLG4 DRD1 DUSP22 EGF EGFR EP300 EPHB2 ERBB2 ESR1 FAS FRAT1 FURIN GATA3 HMGA1 HNF4A HSF1 HTT IGF1R IKBKB IKBKG INS MECOM MTOR MUL1 MYB NANOG NEK2 NFATC2 NLRC4 NR3C1 PDK1 PDPK1 PHLPP1 PHLPP2 PIK3CA PIK3CD PKN2 PPP1CB PPP1R9B PRKCD PRKCG PRKCI PRSS1 PTK2B RAC2 RAC3 RAD23A RARA RARB RELA REST RHOA RHOG RICTOR ROCK2 SAE1 SENP5 SGK1 SQSTM1 SRC SUMO1 TGFBR2 TRIM32 UBA2 UBE2K

Column: 13046_2021_2187_MOESM1_ESM.docx-3-Gene_Symbol
Genes (59): AMER1 ARHGDIA BAIAP2 CAMK2A CAMK2B CAMK2D CAMK2G CASP2 CDC42 CEBPA CHUK CUX1 DRD1 DUSP10 DUSP22 EGF EGFR ERBB2 ESR1 FAS FURIN GABPA GABPB1 GATA3 HMGA1 HSF1 HTT ICMT IGF1R IKBKB IKBKG INS IRS4 KRAS LMTK2 MECOM MYB NANOG NEK2 NFATC2 NR3C1 PPP1CA PPP1CB PPP1CC PPP1R9B PRKCD PRSS1 PTK2B RAC2 RAC3 RAD23A RARA RARB RELA RHOA RHOG ROCK2 SRC YY1
